Paper: PMC11532862
Gene lists read by software from the paper's tables and supplementary files (Rummagene). Names were converted to human gene symbols, whatever the organism studied; row order is not kept.

Column: main.nxml-Table_1-Gene
Genes (9): HMOX1 GPX4 FTL SLC7A11 HIF1A ACSL3 HSP90AA1 SLC40A1 FTH1
